Source: Rummagene, which extracts columns of genes from supplementary tables. Genes are given as human symbols even where the study used another organism, and not in the table's order.

Genes (7): F7 F9 F3 F5 ATP5PF F8 F2
Column: v1.xml-Table_2-Formula; v1.xml-Table_4-Formula

Paper: PMC13696166
